Paper: PMC1309616
Gene lists read by software from the paper's tables and supplementary files (Rummagene). Names were converted to human gene symbols, whatever the organism studied; row order is not kept.

Column: 1471-2164-6-152.nxml--Unnamed_1
Caption: the zebrafish, the MHC class III genes are found distributed throughout their genome (Table **3**)  List of human MHC class III region genes used against the zebrafish whole-genome assembly. Genes with the suffix "like" are either gene fragments and/or highly similar to their human counterparts. Genes not identified by sequence similarity searches are marked as not found (NF). The official gene nomenclature for zebrafish is shown in bracketsHUMANnameBAT1ATP6V1G2NFKBIL1TNFLST1NCR3AIF1BAT2BAT3APOMC6orf47BAT4CSNK2BLY6G5BLY6G5CBAT5LY6G6DLY6G6ELY6G6CC6orf25DDAH2CLIC1MSH5C6orf26C6orf27VARS2LSM2HSPA1AC6orf48NEU1C6orf29BAT8ZBTB12BF/C2RDBPSKIV2LDOM3ZSTK19C4BCYP21A2TNXBCREBL1FKBPLC6orf31PPT2EGFL8AGPAT1RNF5AGERPBX2GPSM3NOTCH4
Genes (22): B3GALT4 BRD2 BTNL2 COL11A2 DAXX HSD17B8 KIFC1 PFDN6 PSMB8 PSMB9 RGL2 RING1 RPS18 RXRB SLC39A7 TAP1 TAP2 TAPBP TSBP1 VPS52 WDR46 ZBTB22

Column: 1471-2164-6-152.nxml--MHC_CLASS_III_REGION_GENES
Genes (48): ABHD16A AGER AGPAT1 AIF1 APOM ATF6B ATP6V1G2 BAG6 C4B C6orf47 CLIC1 CSNK2B CYP21A2 DDAH2 DXO EGFL8 EHMT2 FKBPL GPANK1 GPSM3 HSPA1A LSM2 LST1 LY6G5B LY6G5C LY6G6C LY6G6D MPIG6B MSH5 NCR3 NELFE NEU1 NFKBIL1 NOTCH4 PBX2 PPT2 PRRC2A PRRT1 RNF5 SAPCD1 SKIC2 SLC44A4 TNF TNXB VARS2 VWA7 WHR1 ZBTB12
